Paper: PMC8076857
Source: Rummagene, which extracts columns of genes from supplementary tables. Genes are given as human symbols even where the study used another organism, and not in the table's order.

Column: fonc-11-642945.nxml--Bio-marker
Caption: get the average probability of different bio-markers from 180 lung cancer H&E stained slice. **Table 2**  Accuracy of lung cancer biomarkersAKT1FGFR1FGFR2HRASMET
Genes (5): AKT1, FGFR1, FGFR2, HRAS, MET
